Paper: PMC6176370
Gene lists read by software from the paper's tables and supplementary files (Rummagene). Names were converted to human gene symbols, whatever the organism studied; row order is not kept.

Column: ol-16-05-5930.nxml--Unnamed_0
Caption: in the GC, and CD38, CD79a, CD138, IRF4/MUM-1, BCL6, and TACI in the SYM/MZ (**Table II**)  Frequency of the co-expression of lymphocyte markers on TRPM8-positive cells in the reactive tonsillar germinal center and SYM/marginal zone by double immunostainingAntibodiesCD3CD10CD20CD23CD38CD56CD79aCD117CD138IRF4/MUM-1BCL6PAX5PD1BLIMP1TACI
Genes (10): BCL6 CD38 FCER2 KIT MME NCAM1 PAX5 PRDM1 SDC1 TNFRSF13B
